Source: Rummagene, which extracts columns of genes from supplementary tables. Genes are given as human symbols even where the study used another organism, and not in the table's order.

Genes (5): EGF, EPO, HGF, IGF1, VEGFA
Column: nutrients-16-01487.nxml-Table_2-Growth_Factor

Paper: PMC11124180
